Source: Rummagene, which extracts columns of genes from supplementary tables. Genes are given as human symbols even where the study used another organism, and not in the table's order.

Genes (12): DNM1, DNM1L, DNM2, DNM3, FIS1, GDAP1, KDR, MCU, MFF, MIEF1, MIEF2, MTFP1
Column: ijms-24-05785.nxml--Gene_Name
Caption: are part of the fission machinery, such as Fis1, Mff, Mid49, and Mid51 [27,28]. **Table 1**  List of the major mitochondrial fission proteinsDNM1DNM1LDNM2DNM3FIS1GDAP1GGNBP1KDRMCUMFFMIEF1MIEF2MTFP1Mdv1p and Caf4p

Paper: PMC10057413
